Paper: PMC11785528
Gene lists read by software from the paper's tables and supplementary files (Rummagene). Names were converted to human gene symbols, whatever the organism studied; row order is not kept.

Column: 41590_2024_2042_MOESM8_ESM.xlsx-b-263A
Genes (15): STK17B, COQ8A, ITK, CDK12, MAP3K4, ADCK1, TAOK2, JAK3, ZAP70, AURKA, CLK3, MINK1, CDK13, MAP3K7, TRIM28

Column: 41590_2024_2042_MOESM20_ESM.xlsx-b-Unnamed_1
Genes (13): TRIM28, CDK13, CLK3, TAOK2, CDK12, STK17B, AURKA, MAP3K7, COQ8A, MINK1, ITK, ADCK1, MAP3K4
